Paper: PMC11774744
Gene lists read by software from the paper's tables and supplementary files (Rummagene). Names were converted to human gene symbols, whatever the organism studied; row order is not kept.

Column: DataSheet2.xlsx-Table_S2_5-FU_Cor-ENSG; DataSheet2.xlsx-Table_S2_5-FU_Cor-Gene_Symbol
Genes (80): CPEB4, LYRM2, USP33, CHD1L, TRAPPC8, PRRG1, OTOP3, PPME1, PIAS2, FURIN, GP1BA, THOC1, CMIP, KPNA5, EPN1, FNDC3B, NPIPB9, SLC10A3, PMS1, ATP6V0C, CHPF, RPRD1A, ASAP2, RALB, P2RY6, ATP6V0E1, SEMA5A, INTU, ALOX12, DHRS2, SLC18B1, WNT8B, CDC7, SAXO6, RAB5B, CHMP4B, TMLHE, ING5, POGLUT1, WRAP53, CTDSP2, SLC35A2, FAM50A, CPPED1, RPL17, STX4, SMAD3, METTL8, REV3L, SHB, CD3E, IL16, TKTL1, ZBTB38, TOLLIP, SPATS2L, TYW3, SETD6, CSRNP1, RANGRF, UXS1, IDS, CDSN, CCDC40, DHX33, CCDC138, HSPA1L, HAUS6, HDDC2, AVPI1, TAOK3, SH3TC2, CTC1, CD59, ZNF644, SCGB1A1, TEFM, BCL9L, GPR153, ATP6AP1

Column: DataSheet2.xlsx-Table_S3_Oxaliplatin_Cor-ENSG
Genes (46): GLOD4, HOXB8, NASP, EFNA1, NEK4, LYRM2, NUP88, ZC3HC1, BCKDHB, GOLGA6A, LYST, RANGRF, SRSF1, FAM3A, TRIM37, LRRC8B, NT5DC2, PARS2, NEURL4, NDUFAF6, GDI1, PTDSS1, UBTF, TMEM245, HNRNPH1, HIGD2B, FAM90A20, TSR1, TIMCC, MCM4, SCLY, DTD2, AVPI1, SOBP, WRAP53, SMG6, ATPAF2, PIWIL4, MMACHC, BEND3, NDC1, RIOK1, OPTN, MRPS16, DHX33, SNCG

Column: DataSheet2.xlsx-Table_S3_Oxaliplatin_Cor-Gene_Symbol
Genes (47): ATPAF2, TRIM37, UBTF, GDI1, SOBP, NT5DC2, DHX33, FAM90A20, MCM4, SMG6, PTDSS1, DTD2, GOLGA6A, TIMCC, HOXB8, PIWIL4, NDC1, PARS2, BEND3, WRAP53, SNCG, NDUFAF6, BCKDHB, FCGR2C, NASP, OPTN, NEK4, ZC3HC1, NEURL4, HIGD2B, EFNA1, NUP88, RANGRF, LRRC8B, AVPI1, LYST, RIOK1, LYRM2, TSR1, SCLY, FAM3A, GLOD4, TMEM245, MMACHC, MRPS16, SRSF1, HNRNPH1

Column: DataSheet2.xlsx-Table_S4_SN-38_Cor-ENSG; DataSheet2.xlsx-Table_S4_SN-38_Cor-Gene_Symbol
Genes (15): HOXB6, CRCT1, TAS2R3, SELENBP1, CXorf65, TAS2R4, COX5B, PQBP1, PET100, ACY1, STOML3, P4HA3, CAV3, INS, CD9

Column: DataSheet2.xlsx-Table_S6_Stage_IV_sig-ENSG; DataSheet2.xlsx-Table_S6_Stage_IV_sig-Gene_Symbol
Genes (12): TAS2R4, CD59, BCKDHB, PIAS2, IL16, UXS1, EPN1, POGLUT1, SLC35A2, SETD6, CD9, HSPA1L

Column: DataSheet2.xlsx-Table_S7_Stage_II_III_sig-ENSG; DataSheet2.xlsx-Table_S7_Stage_II_III_sig-Gene_Symbol
Genes (12): ATPAF2, ATP6V0E1, PPME1, GDI1, UBTF, PET100, RANGRF, SLC18B1, SCLY, IL16, ATP6V0C, ALOX12
